Paper: PMC11464068
Source: Rummagene, which extracts columns of genes from supplementary tables. Genes are given as human symbols even where the study used another organism, and not in the table's order.

Column: v1.xml-Table_1-Gene
Genes (20): SLC6A1, CFTR, SLC7A5, SLC22A2, SLC5A2, SLC22A3, SLC6A4, ABCC8, SLC12A2, SLC19A1, ABCB1, SLC5A1, SLC29A1, SLC1A3, SLCO1B3, ABCG2, SLC6A9, SLC1A2, SLC22A1, SLCO1B1
